Paper: PMC8791589
Gene lists read by software from the paper's tables and supplementary files (Rummagene). Names were converted to human gene symbols, whatever the organism studied; row order is not kept.

Column: advancesADV2021005486-suppl3.xlsx-Mutsigcv_p_0_05-Gene
Caption: Click here for additional data file
Genes (106): ACSS2, ALG10B, ANGPT1, ANKRD7, APBB1IP, ARPP19, B4GALT7, BAMBI, BTG1, C20orf96, CALHM5, CASP6, CD48, CD79B, CDH12, CFDP1, CHL1, CIDEA, CNGA4, CPXM2, CSK, DCDC1, DHX33, EPM2A, ETS1, FAM32A, FEZF2, FIMP1, GCKR, GPR15LG, GRINA, GSG1, H1-4, H2AC11, H3-4, H4C5, HESX1, HNRNPUL2, HOXA5, HOXC11, HSP90B1, IL25, INMT, IRS4, ITGA6, JAZF1, KCNK1, KHSRP, LCN8, LMBRD1, LMO2, LNP1, LRRC26, LTB, MAGEC3, MBD1, MFAP4, MIX23, MTMR14, MYEOV, MYL11, NAT9, NPS, NRAS, OR4F15, OR5AP2, PBOV1, PIM1, PLSCR4, PRDM1, PUS7L, RAB30, RDH16, RNF182, ROR1, S100A8, SFTPA2, SLC36A2, SLC46A2, SLC66A3, SLC6A7, SOCS1, SPATA20, SPATA6, SPI1, SPINT3, STAT3, TAS2R7, TBC1D14, TBX22, TFAM, TGM3, TIPRL, TMC1, TMSB15A, TNFSF18, TNNT2, TP53, TRDN, TSPAN13, TSPAN33, TTC22, UBXN8, UQCC6, ZNHIT1, ZWINT

Column: advancesADV2021005486-suppl9.xlsx-PI3K_AKT_MTOR_padj_0_05-Symbol
Caption: Click here for additional data file
Genes (12): CDK1, CDK2, CDKN1A, DAPP1, E2F1, ECSIT, GNGT1, HSP90B1, PAK4, PIK3R3, SFN, THEM4
